Source: Rummagene, which extracts columns of genes from supplementary tables. Genes are given as human symbols even where the study used another organism, and not in the table's order.

Genes (8): TP53, BRAF, SMAD4, KRAS, APC, GNAS, PIK3CA, FBXW7
Column: 12885_2024_Article_13287.nxml-Table_3-Gene

Paper: PMC11657448
